Paper: PMC3806554
Source: Rummagene, which extracts columns of genes from supplementary tables. Genes are given as human symbols even where the study used another organism, and not in the table's order.

Column: ncomms3513-s6.xlsx-E6E7-Unnamed_1
Caption: Supplementary Data 5E6/E7-associated host genes in CESC
Genes (112): ADH7 ALDH3A1 AMIGO2 APOBEC3A ARHGAP29 B3GNT3 C2orf72 C9orf152 CALML3 CAMK2N1 CAPN8 CERS3 CHGB CLCA4 CLMP CRABP1 CXCL17 CYP11A1 CYP2E1 DNAJC6 ECEL1 EFEMP1 ELOVL2 EPHX4 FBN2 FIGN FKBP6 FLRT3 FOLR1 FOXC2 GAL GBP6 GCK GPR15LG GRHL3 HMX2 HSD17B2 HTR1D IGF2BP1 ITGB3 KANK4 KASH5 KBTBD12 KCNJ12 KCNMB4 KRT13 KRT14 KRT15 KRT16 KRT31 KRT4 L1CAM LDHC LRRC4 LY6D MAPK4 MEI1 MUC21 NBEA NEFH NEXMIF PCDHAC2 PCSK1N PLA2G3 PNMA8A PPP1R9A PRIMA1 PTPRR PXDN RGL3 RHEX ROR1 RUNDC3A SACK1C SALL4 SCAND3 SLC1A6 SLC38A5 SLC4A4 SLC7A2 SMOC1 SPDEF SRMS STAG3 SULT4A1 SUSD4 SYNGR3 SYT12 SYT13 TCP11 TFF1 TFPI2 TLX2 TMPRSS11A TMPRSS11B TMPRSS11D TP53AIP1 TSPAN8 UBXN10 UPB1 USP44 VEPH1 VGLL1 ZFR2 ZNF134 ZNF229 ZNF285 ZNF334 ZNF541 ZNF772 ZNF813 ZNF883

Column: ncomms3513-s4.xlsx-HPV-Unnamed_1
Caption: Supplementary Data 3HPV-regulated host genes in HNSC
Genes (563): ABCA13 ACBD7 ACP7 ACTA1 ACTC1 ACTN2 ADAM22 ADAM28 ADAMTS15 ADAMTS20 ADARB2 ADH1C ADH7 AJAP1 AJM1 AKNAD1 AKR1B10 AKR1B15 ALDH1A1 ALOXE3 ALX1 AMIGO2 AMY2B ANKRD1 ANKRD34B ANO4 AP3B2 APCDD1L AREG ARHGAP4 ARHGEF26 ARHGEF33 ARK2C ARNT2 ARSI ARTN ASB5 ASPRV1 ASRGL1 ATP2C2 AZGP1 B3GALT5 B4GALNT1 B4GALNT3 BCHE BLK BMP3 BPIFC BRME1 BTNL9 C11orf87 C14orf39 C1QTNF12 C3orf70 C6orf15 C7 CACNA1B CACNA1D CACNA1S CALB2 CARD18 CASP14 CAV1 CBLN2 CBS CCDC177 CCL19 CCL20 CCN6 CCNA1 CCNI2 CD19 CD27 CD40LG CD79A CD8B CDA CDH15 CDH16 CDH8 CDHR1 CDKN2A CDKN2C CDSN CEACAM7 CEL CELF4 CFAP44 CHDH CHGB CHRM3 CHRNB4 CKM CLCA4 CLDN10 CLDN3 CLGN CLIC6 CMKLR2 CNFN CNGB1 COCH COL19A1 COL28A1 COL4A4 COL4A6 CP CPA4 CPEB1 CR2 CRB2 CRCT1 CREG2 CSAG2 CSAG3 CSMD1 CSRP3 CTSE CWH43 CXCL14 CXCL17 CXCR5 CXorf49B CYP2E1 CYP4B1 CYP4F12 CYP4F22 CYP4X1 CYP4Z1 DBX2 DDX25 DDX3Y DEFB103B DEFB4A DES DKK1 DLX1 DLX2 DLX3 DMKN DMRTA2 DNAH11 DNAH17 DNER DPF1 DSC1 DSCAM DSG1 EEF1A2 EIF1AY ENDOU ENPP5 ENPP6 EPGN EPHA6 EPHX3 EREG ESR1 EYA2 F2RL1 FA2H FABP4 FABP5 FAM184A FAM25A FAM25G FAM3B FAM81A FCRL2 FCRL4 FCRL5 FDCSP FER1L6 FKBP6 FLRT2 FLRT3 FOLR3 FOXA1 FOXD3 FOXJ1 FOXL2 FOXRED2 FREM2 FSTL3 GABRA3 GABRP GABRR1 GALNT13 GALNT6 GAST GDA GDPD2 GIPC2 GJA1 GJB2 GJB6 GJB7 GLS2 GOLGA7B GOLT1A GPR137C GPR158 GRIN2A GRIN2C GSDMA GSTA1 GZMK GZMM HEPHL1 HLF HMGA2 HMSD HMX2 HOXB13 HOXC13 HPDL HS3ST4 HSPA12A HSPB3 HTR2C HTR7 ICA1 ICAM4 IGF2BP1 IGF2BP2 IGFBP6 IGFBPL1 IGFL1 IGFL2 IGFL3 IGFN1 IGSF1 IKZF3 IL17RB IL17REL IL20 IL24 INA INHBA IRAG2 IRX6 ISL1 ISM2 IVL JCHAIN KANK4 KATNAL2 KBTBD12 KCNA2 KCNA3 KCNB2 KCNG3 KCNK10 KCNK7 KCNS1 KDM5D KEL KHDC1L KLHL35 KLHL41 KLK10 KLK11 KLK12 KLK13 KLK14 KLK5 KLK6 KLK7 KLK8 KLK9 KPLCE KPRP KRT1 KRT13 KRT14 KRT15 KRT16 KRT17 KRT19 KRT24 KRT6B KRT6C KRT75 KRT9 KRTDAP LAMA1 LCE3D LCE3E LDHC LGALS7 LGALS7B LHFPL1 LHX1 LHX2 LHX5 LIPK LMOD2 LMX1B LRAT LTF LY6G6C LYPD6 M1AP MAGEA3 MAGEA4 MAGEA6 MAP7D2 MECOM MEI1 MFAP5 MGAT3 MME MMP1 MMP10 MMP13 MMP3 MS4A1 MSX2 MT1E MTMR8 MUC4 MUCL1 MYB MYBPH MYCN MYF6 MYH1 MYH2 MYH7 MYH8 MYL1 MYL11 MYL2 MYO18B MYO3A MYOG MYOM3 MYPN NAP1L2 NAV3 NEB NEFH NEFL NEFM NEURL1 NEXMIF NFE2 NGF NIPAL4 NKX2-3 NKX2-5 NKX2-8 NLGN4Y NLRP10 NOS1 NOS2 NR3C2 NRAP NSUN7 NTN3 NTRK2 NTS NUGGC OCA2 ODAM OLFM1 OTOP3 OXGR1 PAEP PAQR5 PAX1 PCDHGC5 PCLO PCP4L1 PDE6B PGCKA1 PI3 PKIA PLA2G2D PLA2G4E PLAC8 PLEKHG4B PNLIPRP3 PNMA3 PNOC PNPLA1 PODXL2 PON3 POPDC3 POU2AF1 POU2AF3 POU3F1 POU4F1 POU6F2 PPP2R2C PRAME PRIMA1 PRSS21 PRSS3 PTGDS PTHLH PTN PTPRD PWWP3B RANBP17 RDH12 RGS20 RHBDL3 RHOD RIBC2 RIC3 RIMBP2 RIPPLY3 RNASE10 RNASE7 RNF128 RNF183 RNF212 RNF222 RORB ROS1 RPL3L RPS4Y1 RUNDC3A S100A7 S100A7A SACK1E SALL3 SBSN SCAND3 SCML2 SCML4 SDR9C7 SERPINE1 SH2D5 SHANK2 SIM2 SLC13A5 SLC16A8 SLC1A1 SLC34A2 SLC35F3 SLC38A5 SLC60A1 SLC6A11 SLC6A2 SLC7A2 SLC7A5 SLC9A2 SLCO1B3 SLFN13 SLITRK6 SLN SLURP1 SMC1B SMPDL3B SMPX SMYD1 SNX31 SORCS2 SOWAHA SOX30 SP9 SPEG SPIB SPINK6 SPOCK1 SPRR1B SPRR2B SPRR2D SPRR2E SPRR2G SPRR4 SPTLC3 SRPX STAG3 STATH SUSD4 SV2B SVIP SYCE2 SYCP2 SYNE4 SYNGR3 SYNPO2L SYT12 TAF7L TBL1Y TBX18 TCERG1L TCHHL1 TCIM TCP11 TDRD10 TDRD5 TENM2 TEX15 TGM3 TGM5 TH THEMIS THSD1 TJP3 TLL1 TLR10 TLX2 TM4SF19 TMEM150C TMEM63C TMEM71 TMPRSS11B TMPRSS2 TMSB15A TMSB4Y TNC TNFRSF13B TNFRSF17 TNNC1 TNNI3 TRAT1 TRDN TRIM54 TRIM63 TRIM74 TRMT9B TRPV6 TSBP1 TSPAN10 TSPOAP1 TUBB3 UBD UNC93A UPB1 USP2 USP9Y UTY VCAM1 VEGFC VPREB3 VSIG8 WFDC12 WFDC2 WNK2 WNK3 WNT7A XIRP2 XKR5 YBX2 ZFR2 ZFY ZMAT1 ZNF114 ZNF157 ZNF214 ZNF280B ZNF365 ZNF471 ZNF541 ZNF556 ZNF620 ZNF667 ZNF831 ZYG11A
